Paper: PMC8915883
Source: Rummagene, which extracts columns of genes from supplementary tables. Genes are given as human symbols even where the study used another organism, and not in the table's order.

Column: Table4.DOCX-1-Antigen
Caption: Click here for additional data file
Genes (8): CD69, CD14, TNFRSF9, CD19, CCR7, CD40LG, CD8A, CD4
